Paper: PMC13175998 (part 1 of 2)
Source: Rummagene, which extracts columns of genes from supplementary tables. Genes are given as human symbols even where the study used another organism, and not in the table's order.

Column: 428_2025_4158_MOESM2_ESM.xlsx-Compared_to_other_spots-Unnamed_1
Genes (1523): A2M, A4GALT, AAMP, ABCA10, ABCA6, ABCA8, ABCC9, ABI3BP, ABL1, ABLIM3, ABR, ABTB1, ACTB, ACTG1, ACTN4, ACTR1A, ACVRL1, ADAM15, ADAM19, ADAM33, ADAMTS1, ADAMTS9, ADAR, ADCY3, ADD1, ADD3, ADGRA2, ADGRF5, ADGRL2, ADGRL4, ADRA2A, AEBP1, AEBP2, AFAP1L1, AFDN, AFF1, AFF4, AGPAT1, AGRN, AHCYL1, AHDC1, AHNAK, AHR, AIF1L, AIP, AKAP11, AKAP12, AKAP13, AKNA, AKR1A1, AKT1, AKT3, ALDH1A1, AMOTL2, ANAPC5, ANGPTL2, ANK2, ANKHD1, ANKRD10, ANKRD11, ANO1, ANTXR1, ANTXR2, ANXA1, ANXA11, ANXA2, ANXA4, ANXA5, ANXA6, AP1B1, AP1M1, AP2A1, AP3D1, APBB2, APEX1, APH1A, API5, APLNR, APLP2, APOD, APOE, APP, APPL1, APRT, AQP1, ARAP1, ARCN1, ARF1, ARGLU1, ARHGAP1, ARHGAP17, ARHGAP18, ARHGAP29, ARHGAP31, ARHGDIA, ARHGDIB, ARHGEF1, ARHGEF12, ARHGEF15, ARHGEF17, ARHGEF2, ARHGEF25, ARHGEF7, ARID1A, ARID1B, ARID5B, ARIH1, ARL2BP, ARL6IP4, ARL6IP5, ARLN, ARPC1B, ARPC2, ARPC5, ARPIN, ARRB1, ARRDC3, ARVCF, ASAP1, ASAP2, ASH1L, ASPH, ASPN, ASXL1, ATF2, ATF4, ATF6B, ATF7, ATF7IP, ATL3, ATN1, ATOH8, ATP2B4, ATP8B1, ATP8B2, ATRX, AXL, B2M, B4GALT1, BACE2, BACH1, BAG6, BAZ1B, BBLN, BCAM, BCAR1, BCL6B, BCL7C, BCL9L, BET1L, BEX3, BGN, BHLHE40, BLTP2, BLVRB, BMERB1, BMPR2, BNIP2, BNIP3L, BOC, BOD1L1, BRD1, BRD2, BRD3, BRD4, BRD7, BRI3, BSDC1, BSG, BST2, BTBD2, BTG1, BUD31, C11orf58, C12orf57, C1QA, C1QC, C1R, C1S, C1orf198, C1orf21, C3, C7, C9orf78, CABIN1, CALCOCO2, CALCRL, CALD1, CALHM2, CALM2, CALM3, CALU, CAMK2N1, CAMKK2, CAMSAP2, CAPN1, CAPN2, CAPNS1, CAPZA2, CAPZB, CASC3, CAT, CAV1, CAV2, CAVIN1, CAVIN2, CAVIN3, CBFB, CBX6, CBX7, CCDC3, CCDC47, CCDC50, CCDC80, CCDC85B, CCDC9, CCDC92, CCL14, CCN1, CCN2, CCN5, CCND1, CCND2, CCND3, CCNDBP1, CCNI, CCNL2, CCNY, CCPG1, CD14, CD151, CD248, CD276, CD2AP, CD34, CD36, CD44, CD47, CD63, CD68, CD74, CD81, CD9, CD93, CD99, CDC37, CDC42BPA, CDC42BPB, CDC42EP1, CDC42EP5, CDC73, CDH11, CDH13, CDH5, CDIPT, CDK2AP1, CDK4, CDK5RAP3, CDK9, CDKN1B, CDS2, CEBPD, CELF1, CELF2, CEP68, CERCAM, CFD, CFDP1, CFH, CFL1, CFLAR, CGGBP1, CHD3, CHMP1B, CHMP2A, CHMP3, CHMP4B, CHRDL1, CHST1, CHST15, CHSY1, CIC, CIRBP, CITED2, CIZ1, CLDN5, CLEC11A, CLEC14A, CLEC2B, CLEC3B, CLIC1, CLIC4, CLSTN1, CLTA, CMIP, CMPK1, CMTM3, CNDP2, CNN2, CNN3, CNOT12, CNOT8, CNPY3, CNRIP1, COBLL1, COL14A1, COL15A1, COL16A1, COL18A1, COL1A1, COL1A2, COL3A1, COL4A1, COL4A2, COL5A1, COL5A2, COL5A3, COL6A1, COL6A2, COL6A3, COLEC12, COLGALT1, COMT, COPA, COPB1, COPG1, COPS2, CORO1B, CORO1C, COX7A2L, COXFA4L2, CPE, CPNE1, CPNE2, CPQ, CPXM2, CREBBP, CREBL2, CREBRF, CREBZF, CREG1, CRIM1, CRIP1, CRIP2, CRISPLD2, CRK, CRTAP, CRTC3, CSF1R, CSNK1D, CSNK1E, CST3, CTDSP1, CTDSP2, CTHRC1, CTNNA1, CTNNBIP1, CTNND1, CTSB, CTSF, CTSK, CTSZ, CTTN, CUTA, CWC15, CX3CL1, CXCL12, CXCL14, CYB5R3, CYBA, CYBRD1, CYFIP1, CYGB, CYTH2, CYTH3, CYYR1, DAAM2, DAB2, DACT1, DAG1, DAP, DAPK3, DAZAP2, DBN1, DBNL, DCN, DCTN1, DCTN2, DDAH2, DDHD2, DDIT4, DDR2, DDX17, DDX24, DDX42, DDX5, DENND2B, DENND5A, DEPP1, DHRS3, DHX15, DIAPH1, DIO2, DIPK1B, DIPK2B, DKK3, DLC1, DLGAP4, DLL4, DMWD, DNAJB4, DNM2, DOCK1, DOCK4, DOCK6, DOCK9, DPP7, DPT, DPYD, DPYSL2, DPYSL3, DRAP1, DSE, DUSP1, DUSP22, DVL3, DYNC1I2, DYNC1LI2, DYNLRB1, DYRK1A, DYSF, EBF1, ECE1, ECM2, ECSCR, EDNRA, EEA1, EEF1B2, EEF2, EEF2K, EFCAB14, EFEMP1, EFEMP2, EFHD2, EFNA1, EFNB2, EGFL7, EGLN2, EGR1, EHD2, EHD4, EHMT1, EID1, EIF2AK2, EIF3A, EIF3B, EIF3G, EIF3L, EIF4A1, EIF4B, EIF4EBP2, EIF4H, ELK3, ELK4, EMC10, EMILIN1, EMP1, EMP3, ENG, ENO1, ENPP2, ENSA, EP300, EPAS1, EPB41L2, EPHB4, EPHX1, EPN2, EPS15, EPS8, ERBIN, ERF, ERG, ERGIC3, ERICH1, ESAM, ESD, ESYT1, ESYT2, ETS1, ETS2, EVA1B, EVL, EXOC3, EXOC7, EXT1, EZH1, F13A1, F3, FABP4, FAM168A, FAM193B, FAM241A, FAM3C, FAM43A, FARP1, FAT1, FBLN1, FBLN2, FBLN5, FBN1, FBXL3, FBXO31, FBXW2, FCGRT, FGFR1, FGL2, FHL2, FKBP8, FLNB, FLOT2, FLRT2, FN1, FNBP1, FNDC3B, FOXK1, FOXO3, FRMD4A, FRZB, FSTL1, FTL, FXYD5, FXYD6, FZD4, GABARAP, GARRE1, GASK1B, GDI1, GGT5, GIMAP1, GIMAP4, GIMAP6, GIMAP7, GIMAP8, GJA1, GJA4, GNAI2, GNAI3, GNAQ, GNB1, GNB2, GNG2, GNS, GOLPH3, GPBP1, GPBP1L1, GPC3, GPIHBP1, GPNMB, GPRC5B, GPX4, GRK2, GRN, GRSF1, GSN, GSTK1, GSTP1, GTPBP6, GUCY1A1, GUK1, GYPC, H1-0, H1-10, H1-2, H1-4, H3-3A, H3-3B, HADHA, HDAC7, HERC2, HERPUD1, HERPUD2, HES1, HES4, HGS, HGSNAT, HIC1, HMG20B, HMGN4, HNRNPA0, HNRNPA2B1, HNRNPA3, HNRNPC, HNRNPD, HNRNPDL, HNRNPF, HNRNPH3, HNRNPL, HNRNPU, HNRNPUL1, HNRNPUL2, HOMER3, HOOK3, HS6ST1, HSD17B11, HSF1, HSPA12B, HSPA1A, HSPG2, HTRA1, ICAM2, ID1, ID3, IDS, IER2, IER5L, IFFO1, IFI16, IFI27, IFI6, IFITM2, IFITM3, IFNGR2, IGF2R, IGFBP2, IGFBP3, IGFBP4, IGFBP6, IGFBP7, IK, IKBKB, IL33, ILF3, ILK, INF2, INMT, INO80E, INTS11, IQGAP1, IQSEC1, IRF2BP2, IRF3, ISG15, ISLR, ITCH, ITGA1, ITGA5, ITGA6, ITGA7, ITGAV, ITGB1, ITGB4, ITGB5, ITIH5, ITM2A, ITM2B, ITM2C, ITPK1, ITPKB, ITPR2, ITPRID2, ITPRIPL2, JAG1, JAK1, JAM2, JAM3, JCAD, JCHAIN, JDP2, JMJD1C, JUN, JUNB, JUND, JUP, KANK2, KANK3, KANSL1, KCTD12, KCTD20, KDM2A, KDM5C, KHDRBS1, KIAA2013, KIDINS220, KIF5B, KIRREL1, KLC1, KLF2, KLF6, KLHL5, KMT2C, KMT2D, KMT2E, KMT5B, KXD1, LAMA2, LAMA4, LAMA5, LAMB1, LAMB2, LAMC1, LAMP1, LAMTOR1, LAMTOR4, LAP3, LAPTM4A, LASP1, LBH, LDB1, LDB2, LENG8, LEPR, LFNG, LGALS1, LGALS3, LGALS3BP, LGI4, LGMN, LHFPL6, LIFR, LIMA1, LIMS2, LIN7C, LITAF, LIX1L, LMAN1, LMAN2, LMNA, LMO2, LMO4, LONP2, LOX, LOXL2, LRP1, LRP10, LRPAP1, LRRC32, LRRC8A, LRRFIP1, LSM7, LSP1, LTA4H, LTBP2, LTBP3, LTBP4, LTBR, LUC7L, LUC7L2, LUC7L3, LUM, LUZP1, LXN, LY6E, LYVE1, LZTS2, MACF1, MAF, MAFB, MAGED2, MAGI1, MAN1A1, MAP1B, MAP1LC3A, MAP3K11, MAP3K3, MAP4K4, MAPK1, MAPK3, MAPKAPK2, MAPRE2, MARCKS, MARCKSL1, MARVELD1, MAST4, MAT2A, MBD2, MBNL1, MBNL2, MBTPS1, MCAM, MCL1, MCRIP1, MCTP1, MDK, MDM4, MEAF6, MECOM, MED13L, MED25, MEF2A, MEGF6, MEOX1, MEOX2, METRNL, METTL9, MFAP5, MFGE8, MGAT1, MGAT4B, MGLL, MGMT, MGP, MGST2, MIA3, MICOS10, MIDEAS, MIDN, MINK1, MLF2, MLLT1, MLLT6, MMP14, MMP2, MMP24OS, MMRN1, MMRN2, MOB2, MOB3A, MORC3, MORF4L1, MPDZ, MPRIP, MPV17, MRC2, MRFAP1L1, MRTFA, MRTFB, MSN, MTA1, MTCH1, MTCL2, MTDH, MTSS2, MTUS1, MXD4, MXRA7, MXRA8, MYADM, MYC, MYH9, MYL6, MYO10, MYO15B, MYO1B, MYO1C, MYO1D, MYO1E, MYOF, NAA38, NAB1, NAB2, NAPA, NAV1, NBL1, NBR1, NCBP2, NCK2, NCKAP1, NCOR1, NCOR2, NDFIP1, NDRG1, NDST1, NEK6, NEK7, NET1, NEURL1B, NFATC4, NFE2L2, NFIA, NFIB, NFKBIA, NHERF2, NHP2, NIBAN1, NIBAN2, NID1, NID2, NIN, NISCH, NLRC5, NME2, NME3, NME4, NOP53, NOTCH1, NOTCH3, NPC2, NPDC1, NPEPL1, NPR1, NPTN, NR2F2, NR3C1, NRARP, NRBP1, NRBP2, NRN1, NRP1, NTN4, NTRK2, NUAK1, NUB1, NUCB1, NUCLEOLIN, NUDC, NUDCD3, NUDT3, NUMA1, NUPR1, NUTF2, OAF, OAZ2, OBSL1, OGA, OGN, OGT, OLFM1, OLFML2A, OLFML2B, OS9, OSBPL8, OSBPL9, P4HB, PAFAH1B1, PAGR1, PALM2AKAP2, PALMD, PAM, PARM1, PARVA, PBX2, PCBP1, PCDH1, PCDH12, PCDH18, PCGF2, PCOLCE, PCSK5, PCYOX1, PDCD4, PDCD6IP, PDE2A, PDE3A, PDE5A, PDGFA, PDGFB, PDGFD, PDGFRB, PDK4, PDLIM1, PDLIM2, PEA15, PEAK1, PEAR1, PECAM1, PEPD, PFDN2, PFDN5, PFKP, PFN1, PGF, PGRMC1, PHACTR2, PHC2, PHF1, PHF2, PHLDA3, PHLDB1, PHLDB2, PICALM, PIGT, PIK3C2B, PIK3R1, PILRB, PIM3, PITPNB, PJA2, PKD1, PKD2, PKIG, PKN1, PLD3, PLEKHG5, PLEKHO1, PLEKHO2, PLK2, PLPP3, PLS3, PLSCR4, PLTP, PLVAP, PLXDC2, PLXNB2, PLXND1, PMEPA1, PML, PMP22, PMPCB, PNISR, PNMA1, PNN, PNRC1, PNRC2, PODN, PODXL, POGZ, POLDIP3, POLR1D, POLR2A, POLR2E, POSTN, PPFIBP1, PPIA, PPM1F, PPP1CA, PPP1R12A, PPP1R12C, PPP1R15A, PPP1R18, PPP1R9B, PPP2R5A, PPP3CA, PPP4R1, PPP6R1, PRCP, PREX2, PRKAA1, PRKAR1A, PRKG1, PRMT2, PRND, PRNP, PRPF40A, PRPF6, PRRC2B, PRRX1, PRSS23, PRXL2A, PSAP, PSMB1, PSMB8, PSMB9, PSMC5, PSMD13, PSME1, PSMF1, PTBP3, PTK2, PTMS, PTOV1, PTPN12, PTPN14, PTPRA, PTPRB, PTPRG, PTPRM, PTPRS, PTTG1IP, PUM1, PUM2, PURA, PURB, PWWP3A, PXDN, PXN, PYURF, RAB11B, RAB13, RAB14, RAB2A, RAB34, RAB3GAP1, RAB5B, RAB5C, RAB6A, RAB7A, RABAC1, RABGAP1L, RAC1, RACK1, RALB, RAMP2, RAP1A, RAP2A, RAP2B, RAPGEF1, RAPGEF5, RARA, RASIP1, RASSF2, RBCK1, RBFOX2, RBL2, RBM25, RBM3, RBM33, RBM6, RBMS3, RBPMS, RCN3, REEP5, RELL1, RERE, REXO2, RFLNB, RFTN1, RGL1, RGL2, RGS3, RGS5, RHOA, RHOB, RHOC, RHOJ, RIN2, RIPOR1, RNASE1, RNF130, RNF213, RNF40, RNH1, ROBO4, ROCK1, ROCK2, RRAS, RRBP1, RSRC2, RSRP1, RSU1, RTF2, RTN3, RUNX1T1, RUSC1, RXRA, S100A10, S100A13, S100A16, S100A4, S100A6, S1PR1, SAFB, SAMHD1, SAT1, SAT2, SCAF1, SCAF11, SCARA3, SCARF1, SCARF2, SCP2, SDC2, SDC3, SDF4, SEC11A, SEC13, SEC14L1, SEC31A, SEC62, SEL1L, SELENBP1, SELENOF, SELENOH, SELENON, SELENOP, SEM1, SEMA3G, SEMA5A, SEMA6B, SENP6, SEPTIN11, SEPTIN2, SEPTIN4, SEPTIN5, SEPTIN8, SEPTIN9, SERBP1, SERF2, SERINC1, SERINC3, SERP1, SERPINB6, SERPINF1, SERPING1, SERPINH1, SESN3, SET, SETBP1, SETD5, SF3B5, SFRP1, SFRP2, SFXN3, SH2B3, SH2D3C, SH3BGRL, SH3BGRL3, SH3BP5, SH3D19, SH3GL1, SH3PXD2A, SHANK3, SHC1, SHE, SHISA5, SIN3B, SKI, SLC12A4, SLC25A6, SLC27A3, SLC38A10, SLC38A2, SLC3A2, SLC40A1, SLC44A1, SLC44A2, SLC5A3, SLC9D1, SLFN5, SLIT3, SLK, SLTM, SMAD2, SMAD4, SMAD7, SMARCA2, SMARCA5, SMARCC2, SMIM7, SMOC2, SMTN, SMURF2, SNF8, SNRK, SNRNP200, SNRNP70, SNRPB, SNTB2, SNU13, SNX1, SNX17, SOD3, SORBS3, SOX18, SOX4, SP100, SP3, SPAG9, SPARC, SPARCL1, SPATS2L, SPECC1, SPECC1L, SPEN, SPG7, SPI1, SPIN1, SPON2, SPOP, SPRY1, SPRY4, SPTAN1, SPTBN1, SPTLC2, SPTSSA, SRGN, SRPRA, SRRM1, SRRM2, SRSF2, SRSF4, SRSF5, SSR2, SSRP1, ST6GAL1, ST6GALNAC6, STAB1, STAG1, STAG2, STARD3, STAT2, STAT3, STAT6, STAU1, STEAP4, STING1, STK24, STK38L, STOM, STRN4, STT3B, STX12, STX16, STX2, STX4, SULF2, SUMF2, SUMO2, SUMO3, SUN1, SUN2, SUPT6H, SURF4, SVEP1, SWAP70, SYF2, SYNE2, SYNE3, SYTL2, SZRD1, TACC1, TAF7, TAGLN2, TAMALIN, TAOK1, TAOK2, TAP1, TAPBP, TAX1BP3, TBC1D10B, TBC1D2B, TBC1D5, TBC1D9B, TBCB, TBL1XR1, TBX2, TCEA2, TCEAL8, TCF25, TCF4, TCF7L1, TCF7L2, TERF2IP, TGFB1I1, TGFBI, TGFBR2, TGOLN2, THBS1, THBS4, THRA, THRAP3, THY1, TIAL1, TIE1, TIMM13, TIMP1, TIMP2, TIMP3, TINAGL1, TIPE1, TJP1, TLE5, TLN1, TM4SF1, TM9SF2, TM9SF3, TMCO1, TMED4, TMED7, TMEM109, TMEM119, TMEM129, TMEM176B, TMEM184B, TMEM185A, TMEM204, TMEM219, TMEM248, TMEM259, TMEM263, TMEM43, TMEM50A, TMOD3, TMSB10, TMSB4X, TMT1A, TMUB2, TMX2, TNFAIP2, TNFRSF14, TNFRSF1A, TNFRSF1B, TNFRSF25, TNFSF10, TNFSF12, TNK2, TNRC18, TNS2, TNXB, TOMM20, TP53I11, TPD52L2, TPP1, TRA2A, TRAM1, TRAPPC3, TRAPPC5, TRIM22, TRIM38, TRIM44, TRIM47, TRIM8, TRIOBP, TRIP12, TRIP6, TRIR, TRMT112, TSC22D3, TSC22D4, TSN, TSPAN14, TSPAN18, TSPAN3, TSPAN4, TSPAN7, TSPAN9, TSPO, TSR2, TTC3, TTLL3, TUBB, TUBB6, TUSC3, TUT7, TWSG1, TXNDC15, TXNDC5, TXNIP, UACA, UBA52, UBC, UBE2D3, UBE2E3, UBE2I, UBE2L6, UBE2Q1, UBE2R2, UBTF, UBXN1, UBXN4, UFC1, URI1, UROD, USP22, USP25, USP34, USP53, UTRN, UXT, VAMP2, VAMP3, VAMP5, VASH1, VASP, VAT1, VCAN, VCL, VEGFC, VIM, VKORC1, VMP1, VPS13B, VPS13C, VPS28, VPS35L, VPS36, VPS41, VSIR, VSTM4, VWA1, VWF, WASF2, WBP1, WBP1L, WDFY1, WDR13, WDR26, WDR33, WDR82, WDR83OS, WIPF1, WIPI2, WIZ, WLS, WNK1, WSB1, WTIP, WWTR1, XBP1, XRN2, YAP1, YIPF3, YPEL3, YTHDC1, YWHAE, YWHAQ, YWHAZ, YY1, ZBTB20, ZBTB4, ZBTB7A, ZC3H4, ZCCHC24, ZDHHC8, ZEB1, ZEB2, ZFAND3, ZFP36, ZFP36L1, ZFP36L2, ZFYVE21, ZMAT2, ZNF24, ZNF521, ZNF532, ZNF609, ZNF638, ZNF644, ZNHIT1, ZRANB2, ZSCAN18, ZSWIM8, ZYX

Column: 428_2025_4158_MOESM2_ESM.xlsx-Compared_to_large_vessel_spots-Unnamed_1
Genes (1313): A2M, A4GALT, AAMP, ABCA10, ABCA6, ABCA8, ABCC9, ABLIM1, ABLIM3, ABTB1, ACADVL, ACAT1, ACE, ACTA1, ACTG1, ACTN2, ACTR1A, ACVRL1, ACYP2, ADAM15, ADAM19, ADAMTS9, ADAR, ADCY3, ADD3, ADGRF5, ADGRL2, ADGRL4, ADRA2A, AFAP1L1, AFAP1L2, AFDN, AFF1, AFF4, AGPAT1, AGRN, AHDC1, AHNAK, AHR, AIP, AKAP13, AKAP9, AKIRIN2, AKNA, AKR1A1, AKR1B1, AKT3, ALDH1A1, ALDH9A1, ALKBH7, AMOTL1, ANAPC11, ANAPC5, ANGPTL2, ANK2, ANKHD1, ANKRD10, ANKRD11, ANKRD17, ANO1, ANTXR2, ANXA1, ANXA2, ANXA5, AP1B1, AP1M1, AP2A1, AP2A2, AP3D1, APBB2, APEX1, APH1A, APLNR, APLP2, APOD, APOE, APP, APPL1, APRT, AQP1, ARAP1, ARCN1, ARF6, ARGLU1, ARHGAP17, ARHGAP18, ARHGAP29, ARHGAP31, ARHGDIB, ARHGEF1, ARHGEF12, ARHGEF15, ARHGEF2, ARHGEF7, ARID1A, ARID1B, ARIH1, ARL2BP, ARL6IP5, ARPC1B, ARPC2, ARPC5, ARPIN, ARRB1, ARRDC3, ASAP1, ASAP2, ASPH, ASXL1, ATF2, ATF4, ATF6B, ATF7, ATF7IP, ATN1, ATP2C1, ATP5F1B, ATP5F1D, ATP5F1E, ATP5MC2, ATP5MG, ATP6AP1, ATP8B1, AXL, B2M, BACE2, BACH1, BAG6, BAZ1B, BAZ2B, BCAR1, BCL2L13, BCL6B, BET1L, BHLHE40, BIN1, BIRC6, BLOC1S1, BLTP2, BLVRB, BNIP3L, BOC, BOD1L1, BRD1, BRD3, BRD4, BRD7, BRI3, BSDC1, BST2, BTAF1, BTBD2, BTG1, C12orf57, C1QA, C1QC, C1R, C1S, C1orf115, C1orf21, C3, C7, CA3, CALCOCO2, CALHM2, CAMK2N1, CAMKK2, CAMSAP2, CAPN1, CAPNS1, CAPRIN1, CAPZB, CAT, CAV1, CBFB, CCDC47, CCDC50, CCDC80, CCDC85B, CCDC9, CCL14, CCN2, CCN5, CCND3, CCNDBP1, CCNG2, CCNL2, CCNY, CD14, CD248, CD276, CD2AP, CD2BP2, CD34, CD36, CD4, CD44, CD63, CD68, CD74, CD81, CD93, CDC16, CDC37, CDC42BPA, CDC42BPB, CDC42EP1, CDC42EP5, CDH11, CDH5, CDIPT, CDK2AP1, CDK5RAP3, CDK9, CDS2, CELF1, CELF2, CEP68, CFD, CFDP1, CFH, CFL1, CFLAR, CGGBP1, CHD3, CHID1, CHRDL1, CHST1, CHST15, CHSY1, CHTOP, CIC, CIRBP, CITED2, CIZ1, CKM, CLDN5, CLEC11A, CLEC14A, CLEC2B, CLIC1, CLIC4, CLSTN1, CLTA, CMIP, CMTM3, CMYA5, CNDP2, CNN2, CNN3, CNOT12, CNOT8, CNPY3, CNRIP1, COL12A1, COL15A1, COL16A1, COL18A1, COL1A1, COL1A2, COL3A1, COL4A1, COL4A2, COL5A1, COL5A2, COL5A3, COL6A1, COL6A2, COL6A3, COLEC12, COLGALT1, COMT, COPB1, COPB2, COPG1, COPS2, CORO1B, COX6A2, COXFA4L2, CPNE1, CPNE2, CPQ, CPSF7, CREBBP, CREBL2, CREBZF, CRISPLD1, CRISPLD2, CRK, CRLF1, CSF1R, CSNK1D, CSNK1E, CSNK1G2, CSNK2A2, CST3, CTDNEP1, CTDSP1, CTDSP2, CTHRC1, CTNNBIP1, CTNND1, CTSB, CTSF, CTSK, CTSZ, CTTN, CUTA, CWC15, CX3CL1, CXCL12, CXCL14, CYB5R1, CYBA, CYBRD1, CYC1, CYFIP1, CYGB, CYSTM1, CYTH2, CYTH3, CYYR1, DAB2, DACT1, DAPK3, DAZAP2, DBN1, DBNL, DCN, DCTN2, DDAH2, DDIT4, DDR2, DDX17, DEDD, DENND5A, DEPP1, DHRS3, DHX15, DIAPH1, DIDO1, DIO2, DIPK1B, DIPK2B, DLC1, DLGAP4, DLL4, DNM2, DOCK1, DOCK4, DOCK6, DOCK9, DPP7, DPT, DPYD, DPYSL2, DRAP1, DSE, DUSP22, DVL1, DVL3, DYNC1I2, DYRK1A, DYSF, EBF1, ECH1, ECHDC2, ECM2, ECSCR, EDNRA, EEA1, EEF1A2, EEF1B2, EEF1G, EEF2, EEF2K, EFCAB14, EFEMP2, EFHD2, EFNA1, EFNB2, EGFL7, EGLN1, EGLN2, EHD2, EHD4, EHMT1, EIF2AK2, EIF3G, EIF3L, EIF4A1, EIF4A3, EIF4B, EIF4E3, EIF4EBP2, EIF5, EIF6, ELK3, ELK4, EMC4, EMP1, ENG, ENPP2, EP300, EPB41L2, EPC1, EPHX1, EPN1, EPS15, EPS8, ERBIN, ERF, ERG, ERGIC3, ERICH1, ESAM, ESYT1, ETS1, ETS2, EVA1B, EVL, EXOC3, EXOC7, EZH1, F13A1, F3, FABP4, FAM120A, FAM168A, FAM193B, FAM241A, FAM3C, FAM43A, FAT1, FBLN1, FBLN2, FBLN5, FBN1, FBXL5, FBXO31, FBXW2, FCGRT, FGD5, FGL2, FHL2, FILIP1, FKBP9, FLII, FLNB, FLOT2, FLRT2, FMNL2, FNDC3B, FRMD4A, FRZB, FSTL1, FTL, FXYD5, FXYD6, FZD4, FZR1, GABARAP, GADD45GIP1, GAK, GARRE1, GAS1, GASK1B, GGT5, GIMAP1, GIMAP4, GIMAP6, GIMAP8, GJA1, GJA4, GLUL, GNAI2, GNAI3, GNB2, GNG2, GNS, GOLPH3, GPBP1, GPC3, GPIHBP1, GPNMB, GPRC5B, GPX3, GPX4, GRK2, GRN, GRSF1, GSN, GSTK1, GTPBP6, GYPC, H1-0, H1-10, H1-2, H1-4, H3-3A, H3-3B, HADHA, HDAC7, HERC2, HERC4, HERPUD1, HERPUD2, HES1, HGS, HGSNAT, HIC1, HIGD2A, HMGN4, HNRNPA0, HNRNPA2B1, HNRNPA3, HNRNPC, HNRNPD, HNRNPDL, HNRNPF, HNRNPH3, HNRNPL, HNRNPU, HOMER3, HOOK3, HS6ST1, HSD17B11, HSP90AB1, HSPA12B, HSPA8, HSPB2, HSPG2, HYCC1, ICAM2, IDH2, IER5L, IFFO1, IFI16, IFI27, IFITM2, IFITM3, IFNGR2, IGF2R, IGFBP2, IGFBP3, IGFBP4, IGFBP6, IGFBP7, IKBKB, IL32, ILF3, INAFM1, INO80E, IRF2BP2, IRF3, ISG15, ISLR, ITCH, ITGA1, ITGA5, ITGA6, ITGAV, ITGB1, ITM2A, ITM2B, ITPKB, ITPRIPL2, JAG2, JAK1, JAM2, JCAD, JCHAIN, JDP2, JMJD1C, JUP, KANK3, KANSL1, KCTD12, KCTD20, KCTD3, KDM2A, KDM5C, KEAP1, KHDRBS1, KHNYN, KIAA0930, KIAA1217, KIAA2013, KIDINS220, KIF1B, KIRREL1, KLF10, KLF13, KLF6, KLHDC2, KLHL41, KLHL5, KMT2C, KMT2D, KMT5B, KTN1, KXD1, LAMA2, LAMA4, LAMA5, LAMB1, LAMB2, LAMC1, LAMP1, LAMTOR1, LAMTOR4, LAP3, LAPTM4A, LASP1, LBH, LCOR, LDB1, LDB2, LENG8, LEPR, LFNG, LGALS1, LGALS3, LGALS3BP, LGI4, LGMN, LHFPL6, LIFR, LIMA1, LIX1L, LMAN1, LMAN2, LMO2, LMO4, LMOD2, LOX, LOXL2, LRCH1, LRP1, LRPPRC, LRRC8A, LRRFIP1, LSM4, LSM7, LSP1, LTA4H, LTBP4, LTBR, LUC7L, LUC7L3, LUM, LUZP1, LXN, LY6E, LYVE1, LZTS2, M6PR, MAF, MAFB, MAGI1, MAN1A1, MAP1A, MAP1LC3A, MAP2K2, MAP3K11, MAP3K3, MAP4K4, MAPK1, MAPK3, MAPKAPK2, MARCKS, MARCKSL1, MAST4, MAT2A, MATN2, MB, MBP, MBTPS1, MCF2L, MCM7, MCTP1, MDFIC, MDK, MDM4, MEAF6, MECOM, MED13L, MED25, MEF2A, MEF2C, MEOX1, MEOX2, MEPCE, METTL9, MFAP5, MGAT1, MGAT4B, MGLL, MGMT, MGST2, MIDEAS, MIDN, MINK1, MMP14, MMP2, MOB3A, MORC3, MPDZ, MPV17, MRC2, MRFAP1L1, MRTFA, MRTFB, MS4A6A, MSN, MT2A, MTA1, MTCL2, MTDH, MTUS1, MXD4, MXRA8, MYBPC1, MYH7, MYL1, MYL2, MYL3, MYL6B, MYO10, MYO15B, MYO1B, N4BP2L2, NAA38, NAP1L4, NAPA, NAV1, NBR1, NCK2, NCOA7, NCOR1, NCOR2, NDFIP1, NDRG2, NDST1, NDUFA13, NDUFA2, NDUFA3, NDUFAF3, NDUFB5, NDUFC1, NDUFC2, NDUFS2, NDUFS4, NDUFS7, NDUFV2, NEB, NECTIN2, NEK6, NENF, NES, NEURL1B, NFATC1, NFATC4, NFE2L1, NFE2L2, NFIB, NFKBIA, NHP2, NID2, NIN, NIPSNAP2, NISCH, NLRC5, NLRP1, NME2, NOP53, NOTCH1, NOTCH3, NPC2, NPDC1, NPR1, NR1D2, NR3C1, NRARP, NRBP1, NRN1, NRP1, NUAK1, NUB1, NUCLEOLIN, NUDT3, NUMA1, NUMB, OAF, OAZ1, OAZ2, OBSCN, OBSL1, OGA, OGT, OLFM1, OLFML2A, OLFML2B, OPTN, OS9, OSBPL9, P4HB, PACS1, PAFAH1B1, PAGR1, PALMD, PAM, PBX2, PCBP1, PCDH1, PCDH12, PCDH18, PCGF2, PCMTD1, PCOLCE, PCSK5, PDCD4, PDCD6IP, PDE2A, PDGFB, PDGFD, PDGFRB, PDK4, PEAK1, PEAR1, PECAM1, PEPD, PFDN5, PGF, PHACTR2, PHC2, PHF1, PHF2, PHKB, PHLDB1, PHPT1, PI16, PI4KA, PIGT, PIK3C2B, PIK3R1, PILRB, PIM3, PKD1, PKN1, PLCG1, PLD3, PLEKHG5, PLEKHO1, PLEKHO2, PLK2, PLOD1, PLSCR4, PLTP, PLVAP, PLXND1, PML, PMP22, PMPCB, PNISR, PNN, PNRC2, PODN, POGZ, POLDIP2, POLDIP3, POLR1D, POLR2A, POLR2L, POSTN, PPFIBP1, PPIA, PPM1F, PPP1CA, PPP1R18, PPP1R9B, PPP2R5A, PPP3CA, PPP4R1, PPP6R1, PRCP, PREX2, PRKAA1, PRKACA, PRKAR1A, PRKDC, PRND, PRNP, PRPF6, PRRC2B, PRRX1, PRXL2A, PSAP, PSMB4, PSMB5, PSMB8, PSMB9, PSMD13, PSMD3, PSME1, PSMF1, PTBP3, PTOV1, PTP4A3, PTPA, PTPN12, PTPRA, PTPRM, PTPRS, PUM1, PWWP3A, PXDN, PXN, PYGM, QKI, RAB10, RAB11B, RAB12, RAB13, RAB14, RAB2A, RAB3IL1, RAB5C, RAB6A, RAB7A, RABGAP1L, RAC1, RACK1, RALB, RAMP2, RAP2A, RAP2B, RAPGEF1, RARA, RASIP1, RASSF2, RBCK1, RBFOX2, RBL2, RBM25, RBM3, RBM33, RBM6, RBMS3, RCN3, RCSD1, RELA, RELL1, RETREG3, REV1, RFLNB, RFTN1, RGL1, RGL2, RGS3, RGS5, RHOC, RHOJ, RIN2, RIPOR1, RNASE1, RNF130, RNF187, RNF213, RNF40, RNF7, RNH1, ROBO4, ROMO1, RRBP1, RSRC2, RSRP1, RTN3, RTN4, RUNX1T1, RUSC1, RXRA, S100A1, S100A10, S100A13, S100A16, SAFB, SAMHD1, SAT1, SAT2, SBNO2, SCAF1, SCAF11, SCARA5, SCARF1, SCP2, SDC3, SDHA, SEC11A, SEC13, SEC14L1, SEC31A, SELENBP1, SELENOF, SELENOH, SELENON, SELENOP, SEM1, SEMA3G, SEMA5A, SEMA6B, SENP6, SEPTIN11, SEPTIN4, SERBP1, SERF2, SERP1, SERPINF1, SERPING1, SERPINH1, SESN3, SET, SETD5, SF3B5, SFRP1, SFRP2, SFXN3, SH2B3, SH2D3C, SH3BP5, SH3D19, SH3GL1, SH3GLB1, SH3GLB2, SH3KBP1, SHANK3, SHC1, SHE, SHISA5, SIN3B, SIPA1, SIRT2, SLC12A4, SLC25A6, SLC27A3, SLC2A4RG, SLC38A10, SLC38A2, SLC40A1, SLC44A1, SLC5A3, SLFN5, SLTM, SMAD4, SMARCA2, SMARCA5, SMDT1, SMIM7, SMOC2, SNRK, SNRNP200, SNRNP70, SNRPB, SNU13, SNX17, SNX2, SOX18, SOX4, SP100, SP3, SPAG7, SPAG9, SPARC, SPARCL1, SPATS2L, SPECC1, SPEN, SPG7, SPI1, SPON2, SPRED1, SPRY1, SPRY4, SPTBN1, SPTLC2, SQSTM1, SRPRA, SRRM1, SRRM2, SRSF2, SRSF4, SRSF5, SSPN, SSR2, SSRP1, ST6GALNAC6, STAB1, STAC3, STAG1, STAG2, STARD3, STAT2, STAT3, STAU1, STAU2, STEAP4, STING1, STK11, STK25, STOM, STRN4, STT3B, STX12, STX16, STX2, STX4, SUMO2, SUMO3, SUN1, SURF4, SVEP1, SWAP70, SYF2, SYNE2, SYNE3, SZRD1, TAF10, TAF1C, TAF7, TAGLN2, TAOK2, TAP1, TAX1BP3, TBC1D10B, TBC1D15, TBC1D2B, TBC1D5, TBC1D9B, TBCB, TBL1XR1, TBX2, TCAP, TCEA2, TCEAL8, TCF25, TCF4, TCF7L1, TERF2IP, TFE3, TGFBI, TGFBR2, THBS4, THRA, THRAP3, THY1, TIAL1, TIE1, TIMM13, TIMP1, TIMP3, TIPE1, TLE5, TM9SF2, TMCO1, TMEM119, TMEM129, TMEM140, TMEM176B, TMEM185A, TMEM204, TMEM219, TMEM259, TMEM50A, TMEM59, TMOD3, TMSB10, TMSB4X, TMT1A, TMUB2, TMX2, TMX4, TNFAIP2, TNFRSF14, TNFRSF1A, TNFRSF1B, TNFRSF25, TNFSF10, TNFSF12, TNIP1, TNK2, TNNC1, TNNI1, TNNT1, TNNT3, TNXB, TP53I11, TPP1, TPPP3, TRA2A, TRAK1, TRAM1, TRAPPC3, TRAPPC5, TRIB2, TRIM22, TRIM27, TRIM38, TRIM44, TRIM47, TRIOBP, TRIR, TSC22D4, TSHZ2, TSN, TSPAN14, TSPAN15, TSPAN3, TSPAN4, TSPAN7, TSPAN9, TSR3, TTC3, TTLL3, TTN, TUFM, TUSC3, TUT7, TWF2, TXNDC15, TXNDC5, TXNIP, TXNL1, UACA, UBA52, UBAC1, UBB, UBE2D3, UBE2I, UBE2L6, UBE2R2, UBTF, UBXN1, UBXN4, UBXN6, UQCR10, UQCRC1, URI1, UROD, USF2, USP22, USP25, USP4, USP53, UTRN, UXT, VAMP3, VAMP5, VASH1, VASP, VAT1, VDAC3, VEGFC, VHL, VMP1, VPS13C, VPS28, VPS35L, VPS36, VPS41, VSIR, VSTM4, VWA1, WASF2, WBP1L, WDFY1, WDR13, WDR26, WDR33, WDR82, WDR83OS, WDTC1, WIPF1, WIPI2, WIZ, WLS, WNK1, XBP1, XRN2, YIPF3, YPEL3, YTHDC1, YWHAE, YWHAG, YY1, ZBTB20, ZC3H4, ZCCHC24, ZDHHC8, ZEB1, ZFC3H1, ZFP36L1, ZFP36L2, ZMAT2, ZNF106, ZNF358, ZNF521, ZNF532, ZNF609, ZNF638, ZNF644, ZNHIT1, ZRANB2, ZSWIM8

Column: 428_2025_4158_MOESM3_ESM.xlsx-Compared_to_other_spots-Unnamed_1
Genes (1139): A2M, A4GALT, AAMP, ABCA8, ABLIM3, ABTB1, ACADVL, ACKR1, ACTG1, ACTR1B, ACVRL1, ADAM15, ADAMTS1, ADAMTS9, ADAR, ADCY3, ADCY4, ADD1, ADGRA2, ADGRE5, ADGRF5, ADGRL2, ADGRL4, ADRA2A, AFAP1L1, AFF1, AFF4, AGRN, AHNAK, AHR, AHSA1, AIP, AKAP11, AKAP13, AKNA, AKT1, AKT3, ALKBH5, AMOTL1, ANAPC16, ANKHD1, ANKRD10, ANKRD11, ANO1, ANTXR2, ANXA11, ANXA2, ANXA5, ANXA6, AP1M1, AP2A1, APBB2, APEX1, APLP2, APOD, APOE, APP, AQP1, ARAP1, ARCN1, ARF1, ARGLU1, ARHGAP17, ARHGAP18, ARHGAP29, ARHGAP31, ARHGDIA, ARHGDIB, ARHGEF1, ARHGEF12, ARHGEF17, ARHGEF2, ARHGEF25, ARHGEF7, ARID1A, ARID1B, ARIH1, ARL6IP4, ARLN, ARPC1B, ARPIN, ARRB1, ARRDC3, ASAP1, ASAP2, ASPH, ASXL1, ATF4, ATF6B, ATN1, ATP2B4, ATP5F1D, ATP5F1E, ATP5MC2, ATP8B1, ATRX, AXL, B2M, BACE2, BAG1, BAG6, BAZ1B, BBLN, BCAM, BCAR1, BCL2L1, BCL6, BCL7C, BCL9L, BET1L, BHLHE40, BLOC1S1, BMERB1, BMP1, BNIP2, BNIP3L, BOC, BOD1L1, BRD1, BRD2, BRD4, BRI3, BSDC1, BSG, BST2, BTBD2, BTG1, BTG2, C11orf58, C12orf57, C1QA, C1QC, C1orf115, C1orf21, C7, CALCOCO1, CALCOCO2, CALCRL, CALHM2, CALM3, CAMKK2, CAMLG, CAPN2, CAPZA2, CAPZB, CASC3, CAST, CAT, CAV1, CAV2, CAVIN1, CAVIN2, CBX7, CCDC102B, CCDC124, CCDC50, CCDC85B, CCDC9, CCL14, CCND1, CCND3, CCNI, CCNL1, CCNL2, CCNYL1, CD109, CD14, CD34, CD36, CD4, CD44, CD63, CD74, CD81, CD93, CDC37, CDC42BPB, CDC42EP1, CDC42EP5, CDC73, CDH13, CDH5, CDIPT, CDK4, CDK5RAP3, CDK9, CDKN1A, CDKN1B, CDS2, CEBPB, CEBPD, CEP68, CFDP1, CFH, CFL1, CFLAR, CHCHD2, CHD3, CHMP1B, CHMP3, CHMP4B, CHSY1, CHTOP, CIC, CIRBP, CITED2, CLDN5, CLEC11A, CLEC14A, CLIC1, CLIC4, CLSTN1, CLTA, CMIP, CMTM3, CNBP, CNN3, CNOT12, CNOT8, COL12A1, COL15A1, COL18A1, COL4A1, COL4A2, COL5A3, COL6A1, COL6A2, COL6A3, COLEC12, COLGALT1, COPA, COPS2, CORO1B, COX7A2L, CPNE1, CREBBP, CREBRF, CREBZF, CRIM1, CRIP2, CRISPLD2, CRK, CRTAP, CSNK1D, CSRNP1, CTBP2, CTDSP1, CTDSP2, CTNNA1, CTNND1, CX3CL1, CXCL12, CYFIP1, CYGB, CYTH1, CYTH2, CYYR1, DAAM2, DAB2, DAPK3, DAZAP2, DBNL, DBP, DCAF8, DCTN1, DCTN2, DDAH2, DDIT4, DDR2, DDX5, DENND5A, DEPP1, DHX15, DIPK1B, DIPK2B, DLC1, DLGAP4, DLL4, DMWD, DNAJA2, DNASE1L3, DNM2, DOCK1, DOCK4, DOCK6, DOCK9, DPP7, DPYSL2, DRAP1, DUSP1, DUSP22, DUSP23, DVL3, DYNC1I2, DYNC1LI2, DYNLL2, DYNLRB1, DYRK1A, DYSF, EBF1, ECE1, ECH1, ECM2, ECSCR, EDNRA, EEF1B2, EEF1G, EEF2, EEF2K, EFCAB14, EFHD2, EFNB2, EGFL7, EGLN1, EGLN2, EGR1, EGR3, EHD2, EHD4, EHMT1, EIF3A, EIF3B, EIF3G, EIF3L, EIF4A1, EIF4A2, EIF4A3, EIF4B, EIF4EBP2, EIF4H, EIF5, ELK3, EMC4, EMP1, ENG, ENPP2, ENSA, ENTPD1, EP300, EPAS1, EPB41L2, EPHB4, EPHX1, EPN1, EPN2, EPS15, EPS8, ERBIN, ERF, ERGIC3, ESAM, ESYT1, ESYT2, ETS1, ETS2, EVA1B, EXOC3, F3, FABP4, FAM107A, FAM120A, FAM193B, FAM241A, FAM43A, FBXL3, FBXO31, FBXW2, FCGRT, FHL2, FIS1, FKBP8, FKBP9, FLII, FLOT2, FOS, FOSB, FOSL2, FOXO3, FOXP1, FRMD4A, FTH1, FXYD5, FXYD6, FZD4, GABARAP, GADD45GIP1, GASK1B, GDI1, GGT5, GIMAP1, GIMAP6, GIMAP7, GIMAP8, GJA4, GJC1, GNAI2, GNAI3, GNAQ, GNB1, GNB2, GOLPH3, GPX3, GPX4, GRK2, GRN, GSTK1, GUK1, H1-10, H1-2, H1-4, H3-3A, H3-3B, HBS1L, HDAC7, HDGF, HEG1, HERPUD1, HERPUD2, HES1, HGS, HGSNAT, HIC1, HIPK3, HNRNPA0, HNRNPA2B1, HNRNPA3, HNRNPD, HNRNPDL, HNRNPF, HNRNPH3, HNRNPU, HNRNPUL1, HNRNPUL2, HOOK3, HSD17B11, HSF1, HSP90AB1, HSPA12B, HSPA1A, HSPA8, HSPG2, HYAL2, ICAM2, ID1, ID3, IER2, IER5, IER5L, IFI16, IFI27, IFI6, IFITM2, IFITM3, IGF2R, IGFBP2, IGFBP3, IGFBP4, IGFBP7, IKBKB, IL32, ILF3, INF2, INTS11, IQCN, IQSEC1, IRF1, IRF2BP2, IRF2BPL, IRF3, ITGA1, ITGA5, ITGA6, ITGA7, ITGB1, ITGB4, ITM2A, ITM2B, ITPKB, ITPRIPL2, JAG1, JAK1, JAM2, JAM3, JCAD, JMJD1C, JUNB, JUND, KANK2, KANK3, KANSL1, KCTD12, KCTD20, KDM2A, KDM5C, KIRREL1, KLC1, KLF10, KLF13, KLF2, KLF6, KLHDC2, KLHL5, KMT2C, KMT2D, KMT2E, KXD1, LAMA4, LAMA5, LAMB1, LAMB2, LAMC1, LAMTOR1, LAMTOR4, LAPTM4A, LASP1, LBH, LDB1, LDB2, LENG8, LFNG, LGALS1, LGALS3, LGALS3BP, LGI4, LHFPL6, LIFR, LIMA1, LIX1L, LMAN1, LMAN2, LMNA, LMO2, LONP2, LOXL2, LRP10, LRPAP1, LRRC32, LRRFIP1, LSP1, LTA4H, LUC7L, LUC7L2, LUC7L3, LY6E, LZTS2, MACF1, MAF, MAF1, MAFB, MAFF, MAGED2, MAN1A1, MAP2K2, MAP3K11, MAP3K20, MAP4, MAP4K4, MAPK3, MAPKAPK2, MARCKS, MARCKSL1, MAT2A, MBD2, MBNL2, MBTPS1, MCAM, MCF2L, MCL1, MCTP1, MDFIC, MDK, MDM4, MEAF6, MED13L, MEF2A, MEF2D, MEOX1, MEOX2, METTL9, MGAT1, MGMT, MIDEAS, MIDN, MINK1, MKNK2, MLF2, MLLT1, MLLT6, MLPH, MMP14, MMP24OS, MMP28, MMRN2, MOB2, MORF4L1, MPRIP, MPV17, MRFAP1L1, MRTFA, MRTFB, MSN, MT-CO3, MT-CYB, MT-ND1, MT-ND2, MT-ND3, MT-ND4, MT-ND4L, MT2A, MTA1, MTCL2, MTDH, MTSS2, MTUS1, MXD4, MYADM, MYC, MYH9, MYO15B, MYO1B, MYO1C, MYO1E, NAA38, NAB1, NAV1, NBR1, NCK2, NCKAP1, NCOA7, NCOR1, NDRG1, NDRG2, NDST1, NDUFA2, NDUFB5, NDUFB7, NDUFC2, NDUFS4, NDUFV1, NEDD9, NENF, NES, NEURL1B, NFATC4, NFE2L1, NFIB, NFIL3, NFKB2, NFKBIA, NFKBIZ, NHERF2, NIBAN2, NID1, NID2, NIN, NISCH, NLRC5, NLRP1, NME2, NME3, NOP53, NOTCH1, NOTCH3, NPC2, NPDC1, NR1D1, NR1D2, NR2F2, NR3C1, NRARP, NREP, NRN1, NRP1, NUAK1, NUCB1, NUCKS1, NUCLEOLIN, NUDC, NUDT3, NUMA1, OAF, OAZ1, OAZ2, OGA, OLFM1, OLFML2A, OLFML2B, OS9, OSBPL8, PA2G4, PAFAH1B1, PAGR1, PALM2AKAP2, PARM1, PARVA, PBX2, PCDH1, PCF11, PCGF3, PCM1, PCMTD1, PCOLCE, PCYOX1, PDCD4, PDE2A, PDGFB, PDGFD, PDGFRB, PDK4, PDLIM1, PDPR, PEA15, PEAK1, PEAR1, PECAM1, PER1, PER3, PFDN2, PFDN5, PFN1, PGF, PGM5, PHC2, PHF1, PHLDA1, PHLDB1, PHLDB2, PICALM, PIK3R1, PIM3, PITPNB, PITPNC1, PJA2, PKN1, PLEC, PLEKHG5, PLEKHM2, PLEKHO1, PLEKHO2, PLS3, PLSCR4, PLTP, PLVAP, PLXNB2, PLXND1, PMEPA1, PML, PMPCB, PNISR, PNN, PNRC1, PODXL, POGZ, POLDIP3, POLR1D, POLR2A, POSTN, PPARG, PPFIBP1, PPIA, PPM1F, PPP1R12C, PPP1R15A, PPP1R15B, PPP1R18, PPP1R9B, PPP3CA, PPP3CB, PRCP, PRDX2, PREX2, PRKACA, PRKAR1A, PRKG1, PRMT2, PRPF6, PRRC2B, PRRX1, PRXL2A, PSAP, PSMA7, PSMB8, PSMC3, PSME1, PSMF1, PTK2, PTMS, PTOV1, PTPN12, PTPRB, PTPRG, PTPRK, PTPRM, PUM1, PURA, PURB, PXDN, PXN, QKI, RAB11B, RAB12, RAB13, RAB14, RAB5C, RAB7A, RABAC1, RABGAP1L, RAC1, RACK1, RALB, RAMP2, RAMP3, RAP2A, RAP2B, RAPGEF3, RASAL2, RASD1, RASSF2, RBM3, RBM33, RBM6, RBMS3, RCSD1, REEP5, RERE, REV1, RFTN1, RGCC, RGL2, RGS3, RGS5, RHOA, RHOB, RHOC, RNASE1, RNF115, RNF187, RNF40, RNF7, ROBO4, ROCK1, RRBP1, RSRP1, RSU1, RTF2, RTN4, RXRA, S100A10, S100A13, S100A16, S1PR1, SAFB, SAMHD1, SAT1, SBNO2, SCAF1, SCAF11, SCARF2, SCP2, SDF4, SEC11A, SEC14L1, SEC62, SELENOF, SELENOH, SELENON, SELENOP, SELENOW, SEMA5A, SENP6, SEPTIN11, SEPTIN2, SEPTIN4, SEPTIN9, SERINC1, SERINC3, SERP1, SERPINB6, SERPINH1, SESN3, SETD3, SETD5, SF3B5, SH2D3C, SH3BGRL2, SH3BP5, SH3GL1, SH3GLB1, SH3PXD2A, SHANK3, SHC1, SHE, SIN3B, SLC25A25, SLC25A6, SLC2A4RG, SLC38A2, SLC3A2, SLC40A1, SLC44A2, SLC5A3, SLCO3A1, SLFN5, SLK, SLTM, SMAD2, SMAD3, SMAD4, SMARCA2, SMARCA5, SMDT1, SMTN, SNCG, SNED1, SNRK, SNRNP200, SNRNP70, SNTB2, SNU13, SNX1, SNX17, SOCS3, SOD2, SORBS3, SOX18, SOX4, SP100, SPAG7, SPAG9, SPARC, SPARCL1, SPATS2L, SPEN, SPG7, SPHK1, SPRY1, SPRY2, SPRY4, SPTAN1, SPTBN1, SQSTM1, SRGN, SRRM1, SRSF2, SRSF4, SRSF5, SSR2, SSRP1, ST6GAL1, ST6GALNAC6, STAB1, STAG1, STAG2, STAT3, STAT6, STAU1, STAU2, STEAP4, STING1, STK24, STK38L, STOM, STUB1, STX12, STX2, STX4, SUMF2, SUMO2, SUMO3, SUN1, SUN2, SUPT6H, SVEP1, SWAP70, SYF2, SYNE2, SYNE3, SYNGR2, TACC1, TAF7, TAGLN2, TAMALIN, TAOK1, TAOK2, TAP1, TAPBP, TBC1D2B, TBC1D9B, TBCB, TBX2, TCF25, TCF4, TCF7L1, TEF, TERF2IP, TGFB1I1, TGFBR2, TGOLN2, THBD, THBS4, THRAP3, THY1, TIAL1, TIE1, TIMP3, TINAGL1, TJP1, TLE5, TM4SF1, TM9SF2, TM9SF3, TMCO1, TMED4, TMEM109, TMEM176B, TMEM219, TMEM259, TMEM50A, TMOD3, TMSB10, TMSB4X, TMT1A, TNFRSF14, TNFRSF1A, TNFSF10, TNFSF12, TNIP1, TNK2, TNNT3, TNS2, TOMM20, TOMM7, TPD52L2, TPM4, TPP1, TPRG1L, TRA2A, TRA2B, TRAK1, TRAPPC3, TRIB2, TRIM22, TRIM25, TRIM8, TRIO, TRIOBP, TRIP10, TRIP12, TRIP6, TRIR, TSHZ2, TSPAN14, TSPAN3, TSPAN4, TSPAN7, TSPAN9, TSPO, TSPYL1, TTC3, TUFM, TWF2, TXNDC15, TXNIP, UACA, UBA52, UBC, UBE2D3, UBE2I, UBE2Q1, UBTF, UBXN1, UBXN6, UFC1, UQCRB, URI1, USF2, USP22, USP25, USP34, USP48, USP9X, UTRN, VAMP2, VAMP3, VAMP5, VASH1, VASP, VAT1, VCAM1, VIM, VMP1, VPS13B, VPS13C, VPS28, VPS35L, VPS4A, VSIR, VSTM4, VWA1, VWF, WASF2, WBP1, WDFY1, WDR26, WDR33, WDR82, WDR83OS, WIPF1, WIZ, WLS, WNK1, WSB1, WTIP, YBX1, YBX3, YPEL3, YWHAQ, YWHAZ, YY1, ZBTB16, ZBTB20, ZBTB7A, ZC3H4, ZCCHC24, ZDHHC8, ZEB1, ZEB2, ZFP36, ZFP36L1, ZFP36L2, ZFP91, ZFYVE21, ZMAT2, ZNF358, ZNF532, ZNF609, ZNF644, ZNF703, ZYX
